Paper: PMC5436827
Source: Rummagene, which extracts columns of genes from supplementary tables. Genes are given as human symbols even where the study used another organism, and not in the table's order.

Column: pone.0177832.s001.xlsx-Intersection-genesymbol
Caption: total of 1201 miRNA genes were all determined by using miRanda, microcosm and targetscan (**S1 Table**)  The differentially expressed miRNAs targets predicted by the miRanda microCosm and targetscan and the up-regulated and down-regulated miRNA genes.(XLSX)  Click here for additional data file
Genes (987): ZDHHC1 PRRT2 PCDH15 RBM25 SYT6 ZFYVE9 MCOLN2 LPP SNX17 CEP55 FRK NTRK3 ST3GAL5 ETV5 BECN1 HSD11B1 ADCYAP1 PCOLCE2 ARX MFHAS1 THBS1 GGPS1 NUP133 SNX2 GAP43 THRAP3 USP6 MPHOSPH9 CDK2AP2 TIMELESS TSHZ3 GOLT1A APCDD1 SPOCK1 SORL1 ZNF281 CAMK2G BTBD2 C5orf22 HERC2 SORBS3 TAF4B DDX5 CCNC CRMP1 WIPI1 E2F5 NPLOC4 NEFL NECTIN2 PDE4B TCF4 HPS5 WNT1 CTTNBP2 PLAA ATG4A CKMT2 RNF180 MAPK13 MRPL27 CRH ARFGEF1 ABCA1 RNF20 NBEA GNB5 CRISPLD2 ERRFI1 HIF1A PIM1 RTN1 MID1IP1 TMEM131L PCDHA7 FRMD6 RUSC2 SLC25A6 STARD13 PPP4R1 CTNS STX5 TSG101 DIP2A SNRPD1 SNCA DEPDC1 ZDHHC6 CHST1 SEC61A2 SOCS1 BAMBI LATS1 FCGRT SLC9A6 ZNF597 PTGER3 YBX3 JAKMIP2 CUEDC1 PAFAH2 MTCH2 MAP3K9 ATOSB BLOC1S4 ITFG1 CAPRIN2 HIP1 IRX5 YWHAH LBX2 TSC22D1 MORF4L2 ENTPD4 DENND4B SCAMP2 RORB ZNF618 LDAF1 KCNJ10 NR1H2 PRRT3 ARID4B HS2ST1 RAB1A PDE4D ITSN1 IVNS1ABP PIM2 ZNF292 KCNIP2 MBD6 HSPA2 HOXC9 IL20 PSMD14 MTMR14 APBA2 ZNF219 USP15 SIRT5 MON2 CTSA BMP3 MYCBP2 NRF1 SCN1B WRNIP1 TRIM3 BRICD5 RYK ZMYND11 SSR2 STX12 TSEN54 SLC39A6 MBTD1 BNIP2 TNFSF13 FGD5 CNNM3 CDC27 SMAD6 PRRG4 LRIG3 PON2 VDAC1 DKK3 NCOA6 CALM2 USP54 PURG MAB21L1 PDE4A ATP10A ZFPM2 BCAT2 NSF ANKRD9 SBDS ATAD2 TMEM50B DIPK1A MLLT10 RELA ALPL GLI3 PHACTR1 ODF2 GANAB BORCS6 SPTY2D1 STIM1 ZBTB26 STK33 POSTN FADS1 KCNJ14 EEF1A1 FGD1 GAREM1 ARID4A PLEKHG3 MARK4 FGF4 TNF ADGRB3 TMEM248 FKBP15 CTR9 MEMO1 AQP5 C18orf54 NKX2-3 KCNMA1 DND1 ETF1 USP47 FNBP4 ARID1A UVRAG CFAP157 STK4 SPAG9 RNF111 RPRM LAMP5 MAP2K3 COL2A1 UGP2 INHBA RBMS1 TWF1 UNKL B3GALNT2 ZSWIM4 KIAA1191 PGAM1 PTK2B KCNAB3 RAB34 PABPC1 LTBP2 PBK SACK1D RHEBL1 IMPDH1 ATP6V1B2 ALPK2 FNDC4 KCNN3 ATP2B2 HADHB OLFML2B B3GAT3 CAB39L SCNN1B GDI1 CAP2 ENPP5 ZFAND5 KIF5B CD69 PDIA6 CNOT12 SORCS1 EGR2 STIM2 RNF167 EGLN3 SOS2 UBAP2L PIGA FGF6 PTPRG GFPT1 CAMTA1 PLP2 PIGW BCL7A PHF8 ZNRF1 IDH1 EFCAB5 KRT85 DNAI1 NOX4 PLAGL1 FOXP2 FBXL14 BAHCC1 TBL1XR1 SLC46A3 NRP2 ABTB1 WNT3 PTPN1 PARS2 RFX1 CACNA1A KPLCE PFN1 POLK OAZ1 FGD4 IQSEC2 GRIA2 RBMS3 YTHDF2 DHODH FOXD3 HPRT1 CADM4 NPC1 FAT3 ZNF740 MCM8 EIF2A EPHB4 CAMTA2 DENND2B CAMK4 USP44 SLAIN1 TRPM4 PPARG PAM GRIA3 VPS54 TRIM8 SLC49A4 LRP2 TNFRSF12A INHBB FKBP1A UNC79 CYSTM1 SLC24A2 ST8SIA2 MAZ ASB7 RFX4 GRP ARF5 C2orf42 RPL23A CASK SPHK2 AUP1 NAGS PIP5K1C LIN9 URI1 FZD10 MPPED2 NSMAF TRAPPC14 NFE2L1 HSPA6 FAM78B TNNT1 RIC8B FADS6 SH3KBP1 CSPG5 EXOSC2 PCDH11X APMAP TGFB1I1 TPH2 FOSL1 PPP2R5B ECHDC3 SLC25A1 IQCC ANP32E HIPK3 NCLN RAI2 VLDLR MREG BMP2 CDH11 ADSS2 NPAS3 EGFR CAST CCT6A CHMP4B SNX5 OTP NOL4L FAM43A CCDC126 KPNA2 SLC25A44 ZNF784 ARHGEF4 KIF4A DDX6 DDHD1 ZBTB20 EGR1 ZNF174 NCOR1 VSX1 BAALC LRRTM2 ITGB8 RPA2 POLE4 LMTK1 MYH9 NEUROG2 TIMM17A DOCK4 RAB14 KLF4 DYNLL2 SLC16A7 PCMTD1 GAL3ST3 GAB1 SCN8A IL11RA CBX1 MRAS CDS1 ATP2A2 LURAP1L CRLS1 MYO1B YPEL4 MAP7D1 P3H3 CAMK2D PHF12 DENND4C CDC37L1 OLFM4 VASN ADAMTS9 TAOK2 TRIM63 LMBR1L ARRB2 ZDHHC7 ACVR1 ITPR1 IPO11 ILDR1 SLC24A4 UBOX5 BTG3 ARFIP2 COL4A3 ACTC1 MORF4L1 RARG PISD CNKSR2 GSKIP FXR2 TEAD4 CBFA2T3 ABCE1 ZNFX1 NEUROG1 UCP3 MAPK9 FOXD4L1 HELLS OXSR1 KCNK12 GALNT7 TRPM7 PDHX RIC1 TRAF3 ANKRD11 ITGA5 LAMP2 EPHA8 EMC7 DPY19L1 YY1 GRIPAP1 KCTD1 LYSMD2 SLITRK4 CYP2J2 COQ2 FBXO8 SACS APP NEFH WDR47 PAX9 YLPM1 VPS26A ZNF3 SOX21 SMG5 MICAL2 POLQ FARP1 PIP4P1 PXYLP1 PCBP2 HBS1L MAPK10 SHOX TSPAN31 PRR15 STK17B PSAP CR2 TAGAP TES OAZ3 SPEM2 SLC26A9 CCNL1 BRSK1 PIK3CA SYT10 CHIT1 LHX8 LBX1 FOXQ1 TTC13 ASXL1 RSRC2 LONRF1 LSP1 FLNC SPAG16 PLXNC1 HOXD1 TFAP2E MAP3K8 STAMBP USP34 GNAL CD109 KLF2 ELOVL1 POU2F2 RRBP1 DHX40 CCNT2 SESN3 MBD4 RTCA GDPD1 SLC30A2 TRPC1 PHF14 WTAP POLR3D TENT5B WEE1 NEFM EPHA5 TJP2 WAC SETD5 PEX7 ELK1 SP5 CHMP7 SEC11A TMUB2 CPT1A PPM1A KLF3 UXS1 RGS3 PATZ1 TSN PHOSPHO1 METAP1 MAN2A1 DOCK10 PITPNC1 PTDSS1 MCM3 PRKAA1 MARCHF4 BICRA SMARCA2 LRP6 WSCD2 GTF3C2 MAP4K3 CHN2 HOXA5 HOXA10 RAD21 RAB23 STAB2 MLLT6 HCN2 DSG4 TMF1 LOXHD1 SLC25A12 EHBP1 CCM2 JAZF1 EPHA10 DUSP19 EDA DUS2 FZD9 CLIP1 CHD5 GPM6B CRIPT PARP1 RAD9A APPL2 DGKG ATXN7L1 CBLL1 PFKFB3 TLE4 CSNK1D BGLAP ZNF287 CLDN2 TBC1D10B AP2A1 FNDC3A MGA TEX261 BMAL1 GET3 CTNNA2 IRS1 SMAD4 DCBLD2 GAREM2 JAKMIP1 CHAF1B MYLIP GPR137B PPP3R1 VPS37A NRBP1 ADARB2 NUDT13 GDF5 ETV4 ZBTB22 ACTN1 SLC6A1 BCL6B BASP1 ZEB2 ZNF217 KIFBP SPRYD3 TEAD2 TGIF1 ZFYVE21 EPB41L1 IDE CDKN1C BCL3 TRIM10 KLHL17 COL1A1 LMBRD2 SNX13 KDM7A SCGN MAGEE1 P2RX4 IGSF8 RBBP6 RHOB SACK1A TCF7L2 HARS1 PTPRU SOCS7 AJAP1 SLC25A3 UBE2R2 AFTPH TMEM9 NET1 KPNB1 FAM110B TNIP1 XYLT2 GRK6 ANXA7 ATP8B1 NME7 FAM234A HAT1 MYOD1 SPTBN1 AAMP MINK1 GRIA1 HIVEP1 RNF145 TMEM45A PPCS SCN4A DOHH TSPAN1 VAMP5 SLC1A5 MPP1 DAZL SLC26A7 C5 TRPV6 SMARCD2 SRPRA TPM3 STK38L HSPA8 SMYD5 TOB1 ACSL3 FRS2 SLC40A1 UBASH3A ZBTB38 MIA3 ARIH2 TTC28 LAMA3 PCDH10 NRSN1 NDRG4 MSI2 CHAF1A ABHD5 RAB5IF RAB13 LTA ARPC1B SENP3 ADM CCL1 PSD KLHL22 TENM2 ATG4D GATA2 MYDGF SERTAD3 TNRC6C GDF11 TAFA5 RAB2B EPB41 FASTK RSRP1 COPS2 KCNC4 UHRF1 TMEM245 DNAJB5 CCNE2 DPYSL5 RELB AURKA PCYT1B DFFB PTK2 GNB2 RAB21 CNTFR DPF1 KIAA2013 GPR6 MEOX2 WDR1 SEMA4C NFIB OSBPL6 SFMBT1 ZNF513 PIM3 KRT40 RACGAP1 RIT1 ZBTB10 KCNAB1 CC2D1A ELOVL3 ZNF608 TGM3 TOX3 TNRC6A TACC2 TTC19 HS3ST5 ACBD5 DERL2 CARD10 DMTF1 ANGPT4 PPM1H VPS4B OTUB1 NKX2-4 ANK3 ADD2 PTPN4 C22orf31 PRMT2 RDH12 SETD1A SIN3B PNRC1 HDAC5 PPP1R12C CCT4 MAST2 MSMO1 ARHGAP6 NPAT GMPPA HSPB2 FBN1 HERPUD2 IREB2 PAK6 U2AF2 MAP3K12 FAM114A1 RNF4 RAPGEF2 MTDH CSPP1 CEP250 WNT10A DSCAML1 IQSEC1 PLCL2 PCDH7 ZNF302 JPH2 ARMH3 AEBP2 FRY CYB5R4 PFKP KMT5C NR1D2 SLC26A4 RAP1B MET DYNC1LI2 MIER1 HAS3 ACAN STRN4 BTBD10 FBXO39 E2F8 SUMO2 SACM1L ARMC8 CHST7 SACK1F ABRA DEDD ELK3 NUP35 GRAMD1A EPHB2 TBC1D8 RAD23B PLEKHG2 RAPGEF4 THOP1 HMG20A MARK1 WDFY2 TMEM9B PFN2 FOXJ1 ZBTB7B CIC CACNA1D ADAMTSL1 TBXAS1 STAT3 CROT ATP6V1H NR3C2 SPART COL6A3 DLC1 FBXO36 BTG1 ZMYND10 PLD3 ADCY3 ZNF322 DLL1 BAZ2B OSBPL9 IRAK2 ENSA PKP2 TXK KMT2A UMPS GCM2 OSTM1 BZW2 JPH3 TBK1 CREBL2 POLA1 CDC40 PLA2G10 PIGH ARHGEF17 SP3 PAX6 KCNA4 FBXL19 RXFP2 OLFM1 SYNGR4 TAF4 TOR1B CACNA2D4 YARS2 DNAJA2 ABHD17A PGGT1B DOK4 DHRS3 MAP3K11 LAPTM4A ADGRL2 CCNYL1 ADRA1B GRAMD1B CAP1 CNN1 DUSP5 TP53 UPF3B GOLGA4 SLC12A5 MID1 AGBL4 CACNA1G TSPYL2 ERBB3 CKAP4 MED12L ANKRD55 TRPC3 DAND5 KBTBD2 SESTD1 UNC5C REEP3 RNF38 COX7A2L ADGRL3 TRIP11 MYCN FOXF2 NDEL1 NUDT8 RASGEF1B XPO5 WIPF1 RAP1A DSEL ID3 WDR20

Column: pone.0177832.s001.xlsx-miRNA-up_mRNA-down-genesymbol
Genes (178): ADRA1B MLLT6 FAM114A1 CKAP4 RELA COL1A1 SMARCA2 CAMK2D TNFRSF12A PLAGL1 ABTB1 PLP2 PIGH THBS1 STK17B KLHL22 ADAMTSL1 SPRYD3 APPL2 ELOVL1 ATP10A PFKFB3 RGS3 RUSC2 SPTBN1 PFKP HIF1A RHOB SBDS MICAL2 FRMD6 RARG WNT1 NKX2-3 KLF2 DPY19L1 SLC46A3 CRISPLD2 SNX17 C5 SH3KBP1 JPH2 TMEM9B IRX5 SPAG16 BAHCC1 FLNC MAP3K12 DIPK1A TMUB2 LMBRD2 MYDGF POLK CDH11 FOXQ1 FBXO8 ITFG1 ZDHHC1 IL11RA BTG1 CPT1A COL6A3 OXSR1 VASN SLC39A6 ACVR1 POSTN WDR1 TMEM45A PIK3CA CTSA SMAD6 SPOCK1 EGFR TOR1B ODF2 TEX261 PRMT2 CLIP1 RAB23 REEP3 FOSL1 ITGA5 RBMS3 ZNFX1 OAZ3 SCN8A DHRS3 VAMP5 INHBA PNRC1 MYH9 LRIG3 PPP2R5B ACAN PAM FBN1 EPHA5 KCNMA1 GMPPA ATP8B1 ID3 CNN1 MAP2K3 GRIA2 SLC16A7 LTBP2 TBC1D10B PAX9 CEP250 STX12 ST3GAL5 MRAS TGFB1I1 APCDD1 BCL3 ARHGEF17 PRKAA1 IRS1 LRRTM2 DOCK10 INHBB HADHB STARD13 CAP2 PDE4A CAST USP47 ZMYND11 CUEDC1 MAP7D1 LMTK1 FOXF2 ZBTB20 TMEM50B DKK3 ARHGAP6 CROT CAB39L ZEB2 KIF5B STIM1 CSNK1D DLC1 WIPF1 RRBP1 NCOA6 LYSMD2 NRP2 GRIA3 SCAMP2 CD109 ZFPM2 HIPK3 ALPK2 WIPI1 SLC40A1 PBK ACTN1 PPARG CLDN2 ASXL1 MAB21L1 ZMYND10 TWF1 ZBTB38 PON2 EGR1 ELK3 LHX8 TNIP1 TSPAN31 MYO1B NDEL1 GATA2 STX5 BAALC CAP1
